Gene lists read by software from the paper's tables and supplementary files (Rummagene). Names were converted to human gene symbols, whatever the organism studied; row order is not kept.

Genes (26): AGBL4 ATP1B4 BRSK1 CACNA1H CAMK2B CCDC149 CDKN1A CSTF3 FXR2 KCNB2 LAMA2 LBH MDGA2 NXPH2 PAXBP1 RAB30 RGS17 SESN1 SF3A2 SLC4A8 SPRR2B TEX55 UQCR10 USP2 VCF2 ZNF524
Column: v1.xml-TABLE_1-Gene_symbol

Genes (5): CDKN1A CLDN1 EGFR ING2 SESN1
Column: v1.xml-TABLE_3-Gene

Genes (78): A1CF ACTB AGBL4 AGTRAP ARK2C ATN1 BRSK1 C8A CABLES1 CAMK2B CBLC CCDC149 CCN1 CDIPT CDKN1A COX7A2 CSAG3 DGKQ DNAJB1 FLVCR2 GRM3 HPS6 IL1RAPL1 JMJD4 KLRB1 LBH LILRB3 MOCOS MRPL27 NDUFA1 NECAP1 NLRP3 NOL10 NR2E3 NTN4 NUP153 ORAI1 PACSIN3 PEX16 PIGQ PKP3 PNPO POLR2C PPARGC1A PRDM1 PSORS1C2 PTCD1 RBM45 RCAN2 RGS17 RILPL2 RMDN2 RPL36 SCAP SCN2A SCRIB SESN1 SKI SLC1A3 SLC29A1 SORBS1 SRA1 STC1 SUPT6H TGIF2 TLE1 TTF2 TXNRD1 UGT2B7 UQCR10 VCF2 WAC WDR74 ZBTB9 ZC3H10 ZFYVE27 ZNF524 ZNF581
Column: v1.xml-TABLE_4-Gene_symbol

Paper: PMC3549263
